Paper: PMC4669685
Gene lists read by software from the paper's tables and supplementary files (Rummagene). Names were converted to human gene symbols, whatever the organism studied; row order is not kept.

Column: cddis2015102a.nxml--Protein_symbol
Caption: seemed relevant to explore which P36-bound proteins were common to Cost and SH-SY5Y cells (**Table 1**)  List of P36-interacting proteins that are identical or similar in Cost ALCL and SH-SY5Y neuroblastoma cell linesSUB1 (PC4)SSBP1HRNRXRCC5 (KU80)EEF1A1LUC7L2LUC7L3SFRS3SFRS11DDX46DDX5DDX39SFRS2SFRS7U2AF1U2AF2
Genes (14): DDX39A, DDX46, DDX5, EEF1A1, HRNR, LUC7L2, LUC7L3, SRSF11, SRSF2, SRSF3, SRSF7, SSBP1, U2AF1, U2AF2
